Paper: PMC3138482
Gene lists read by software from the paper's tables and supplementary files (Rummagene). Names were converted to human gene symbols, whatever the organism studied; row order is not kept.

Column: 13300_2010_Article_6.nxml--Unnamed_0
Caption: SGLT2SGLT1SAAT1SGLT4SGLT5SGLT6SMITNISSMCT2SMVTAIT
Genes (11): SLC5A8 SLC5A11 SLC5A3 SLC5A2 SLC5A9 SLC5A4 SLC5A5 SLC5A1 SLC5A12 SLC5A6 SLC5A10
